Paper: PMC7810533
Gene lists read by software from the paper's tables and supplementary files (Rummagene). Names were converted to human gene symbols, whatever the organism studied; row order is not kept.

Column: 1057186.f1.docx-2-Primer
Caption: Table S1: demographical characteristics of subjects. Table S2: demographical characteristics of subjects who underwent glucocorticoid treatment. Table S3: primers used for real-time PCR analysis. Table S4: expression of top 10 abundant AMPs in nasal tissues from CRSwNP and healthy control identified by RNA sequencing. Figure S1: expression of CLU (A) and SLPI (B) in nasal tissues from uncinate process, inferior turbinate, and middle turbinate. CLU: clusterin; SLPI: secretory leukoprotease inhibitor. Figure S2: evaluation of sequential staining for AB/PAS and BPIFB2. AB/PAS staining and immunohistochemical staining for BPIFB2 were performed on serial sections of nasal tissues from ECRSwNP, nonECRSwNP, and controls. Bars = 50 μm. CRSwNP: chronic rhinosinusitis with nasal polyps; ECRSwNP: eosinophilic CRSwNP; BPIFB2: BPI fold-containing family B member 2  Click here for additional data file
Genes (8): BPIFB1, CLU, BPIFB2, BPIFA1, LYZ, LTF, SLPI, ACTB

Column: 1057186.f1.docx-3-AMP_genes
Genes (9): S100A8, LYZ, S100A9, CLU, BPIFB2, BPIFB1, BPIFA1, SLPI, LTF
